Paper: PMC12592064
Source: Rummagene, which extracts columns of genes from supplementary tables. Genes are given as human symbols even where the study used another organism, and not in the table's order.

Column: fmed-12-1545958.nxml-Table_1-Key_gene_s
Genes (10): CHRDL1 DNASE2B ELOVL4 PAX6 PDE6B PIBF1 PROM1 RB1 SLC4A11 TP53RK
